Source: Rummagene, which extracts columns of genes from supplementary tables. Genes are given as human symbols even where the study used another organism, and not in the table's order.

Genes (20): IL13 CCL1 CXCL1 CXCL11 CXCL10 IFNG CXCL12 TREM1 IL27 IL10 IL18 MIF IL2 IL4 IL5 IL1RN CCL5 IL17A IL6 CCL2
Column: 41467_2020_17102_MOESM5_ESM.xlsx-Supplementary_Figure_7-Unnamed_1

Paper: PMC7338408
